Gene lists read by software from the paper's tables and supplementary files (Rummagene). Names were converted to human gene symbols, whatever the organism studied; row order is not kept.

Genes (38): AOAH, ATP6AP2, BCL3, CADM1, CALCA, CARD11, CASP8, CD247, CD274, CFHR1, CXCL8, CXCR4, CYP4F11, HELLS, HLA-DMA, HLA-DOA, HLA-DQA1, ICOSLG, IFNA1, IL10, IL1R1, IL21, IL2RB, IRAK2, LBP, MAP3K1, MAPK3, NFATC3, POU2AF1, PRG3, PRKDC, SLA2, SMAD3, TLR6, TLR7, TRAF1, UBE2N, XCR1
Column: v1.xml-Table_2-Gene

Genes (27): ATP6AP2, BCL3, CADM1, CALCA, CASP8, CD247, CD274, CXCL8, CXCR4, CYP4F11, HELLS, HLA-DMA, HLA-DQA1, IL10, IL21, IL2RB, IRAK2, LBP, MAP3K1, POU2AF1, PRG3, PRKDC, SLA2, SMAD3, TLR6, UBE2N, XCR1
Column: v1.xml-Table_3-Gene

Paper: PMC5835191
